Paper: PMC8960757
Gene lists read by software from the paper's tables and supplementary files (Rummagene). Names were converted to human gene symbols, whatever the organism studied; row order is not kept.

Column: 41598_2022_9268_MOESM3_ESM.xlsx-SuppTable2-Unnamed_1
Caption: to determine if “stricture” and “non-stricture” could be identified using blood analysis (Supp. Table **1**)  Supplementary Information 3
Genes (885): TPSG1 VPS37C ABCG5 PPIF NBEA PA2G4 SPATA31A3 HIPK2 CD109 MROH7 ABCB1 HSD17B2 CDH23 CDC14A CHAD SUSD6 ANP32E FBP1 ABCG8 NBL1 ZER1 MUC17 UAP1 ACSS1 THSD4 PLA2G5 HACL2 CISH GNPDA1 ZSWIM5 RTN4R ODF2L SLC6A4 SCTR RARRES1 HDAC11 SAT2 GPD1 EPN3 SELENOP HRC MLXIPL COL13A1 RHOU FER1L5 KLRC2 RHOV ENPP3 PYCR1 CALR KCNN4 DLGAP5 LRP12 PCYT2 DCST1 ZNF599 SH2D7 MET TRPM4 CYSRT1 FABP3 G6PC1 ENTPD5 SLC28A1 KIF15 JPH1 CEACAM18 CXCL1 NAALADL1 BRIP1 NCKAP5 TXNDC5 PROB1 CYBB ENG KCNK10 SELPLG TTLL11 LYZ CPVL NDC80 OLFML2A ACE CDHR5 ZNF385C ZNF274 KCNK5 SLC39A10 SDR16C5 ACAA1 IL1RAP MYH15 FCGRT NUAK2 RAB40C EEPD1 KLRG1 MATN2 PDILT NOTCH4 SQSTM1 FOXH1 IGDCC4 NPB MTHFR VDR SLC27A4 FABP1 TMEM8B ORC1 UGT8 HOPX ARHGAP15 ANXA1 EVI2A CES3 PYY CAPN12 ACP3 RIMS3 ANKDD1B SLC34A3 DCTPP1 CELF3 THNSL2 LMTK2 FPGS NCR1 GBX1 PABPN1L ANPEP TNFRSF9 TGM1 ADD3 COL26A1 TRAFD1 SLC23A1 KCNA3 PEPD SQLE PI4KB TBC1D24 CAMK1 C2CD2L GOT1 APOB BSDC1 GSAP KNTC1 AMN DMXL2 SIK3 CDHR2 HYDIN GOLT1A CPT1A VSTM2A RBP2 BIRC5 IL22RA1 FANCD2 APOC1 AZGP1 ARHGAP10 PKP1 PCYT1A PHYHIP TMEM151A ITLN1 CKAP4 SMC2 RNASE6 BTK IGF2BP2 OXCT2 IRS2 TBX3 MYB DCC BCAS1 DRC12 TICAM1 WDR3 ATP8B4 RFX2 XPNPEP2 FGFBP1 ADGRE5 ARHGEF26 ACY3 SLC7A5 CYP11A1 ENPP1 TMEM184A RNF24 MB21D2 PROCA1 APOA1 MAF SIDT2 NEK2 IDO1 F10 WARS1 PDXK JARID2 ATP7B SHBG FBL JPH2 DUOXA2 ASRGL1 AQP10 MMP28 CGAS ACP2 IYD BST1 CARMIL3 ACY1 BCO1 SLC25A42 GUCY2C ADAP1 INKA2 ACVR2B AGR2 ETV4 ABTB2 STARD3 KIF5A NOCT PROKR2 CACNA1E PTPRD KRT18 PLA2G15 FLRT1 CNTNAP2 MGAM CEP55 TFCP2L1 SLC6A19 LRRC75B MIGA2 PSME1 NEDD4L CAMKV NOP58 KDM4B SLC5A9 GJB6 NOLC1 PLEK NDFIP2 NME2 LCN2 SLC7A11 GDPD2 SYN3 ITM2A NATD1 COBL MTMR3 GPX2 RAB30 SNX5 CXCL10 SLC2A9 RNF224 TRAK1 FRMD1 CCDC34 TMEM82 PARP8 CTSC SPATA6L BCL2L11 LRTM2 VEGFA LRP4 PAH CIMAP2 PLA2G7 BPIFB2 SAMD9L SLC7A7 TFRC SFXN3 TBC1D10A SLC13A5 OLFM4 FOXA3 HK2 CD47 CFTR AGAP1 PLA2G2A CIDEC SGF29 MYO5C KIFC3 CTSS TYROBP TNFRSF11A KCNJ13 SLC3A2 FCRLA RPS6KA5 NOX1 CEACAM20 SLC13A2 TRPV6 EHF CAPN2 PRLR PIP5K1C FAM13A SLC22A4 ASPHD2 VARS1 FIGNL1 DGAT1 OIP5 KIF14 APLNR AGPAT1 TSPO2 GGT1 FBN3 METRNL SLC25A16 KLRF1 BGN LAT2 MMP13 DGKD VSIG4 SEMA6A SMC4 FLG2 PPP1R1B ERBB2 KCNK17 TACR1 HRH2 PHOSPHO1 NHERF4 SLC11A2 TOLLIP OSBPL1A DNAL1 SLFN5 KLHL32 WNK2 MCF2L2 LCT KLF2 PRIM1 SUCO PLA2G3 GUCD1 BRPF3 RUNDC3B LHX5 SMLR1 IDO2 SLC6A18 EPHX1 SDSL STX11 TFF3 CDC42EP1 PCSK5 RGL1 HMGCS1 CCK CKAP2L PXDC1 HKDC1 GSDMC PPP1R15A REEP6 CNDP2 GLP2R CES2 KLHDC3 STKLD1 FABP2 NPPB KIF13A PFKFB2 CCR8 FOXC1 ADM C2CD4D PRKDC AGMAT CNKSR1 MAP1LC3A B4GALNT1 ADH4 ZBTB7B ATG2A XCL1 SORCS2 OTOP2 ELAPOR1 PAG1 HDAC10 IGSF22 PCK1 DDAH1 SCAP GADD45GIP1 PCSK9 CBS KCNE3 YPEL4 RALGPS1 DYRK1B NEURL3 RASSF4 XYLB FOXM1 DPEP1 ARHGEF16 GLIS1 STX3 SLC25A25 MTMR11 CD24 ASPM FOXO4 ACBD4 RORC KLRD1 SEC14L2 SNRPA1 SEC22C FAM131C DGKQ ENGASE SLC43A2 TMEM150B ADGRG1 MNMIP1 GPAM HMOX1 UNC5B GALNT5 DPYD PER3 MYC MYOM2 PCTP MRC1 PRKG2 AAK1 LTV1 EPHB2 CREB3L3 CBLN3 ENC1 EPHX2 CNTN2 MOGAT3 BRSK1 ECE1 TBC1D13 PLP2 SREBF1 TM4SF4 CCS DENND1A KIAA1549 ECT2 TM6SF2 SUSD2 ENOSF1 SLC14A2 IDUA RASD2 PRSS8 DENND5B NEB TAAR1 SLAMF6 TNS4 DQX1 VMO1 USP44 TMEM150A SLC12A8 NGFR NOS2 ABHD6 KISS1 MCM6 OGDHL TTC22 SLC39A14 LIMCH1 GRAMD1C TMCO4 ERCC6L CARD16 GRIA1 DUSP1 BRINP3 EGFLAM FCRL5 TUBAL3 MFSD2A MME BRCA2 MAB21L1 ACSF2 KRT19 IDNK TMEM37 FUT2 PDIA4 TEF CXCL9 FCN2 FBLN1 UBALD2 SOX9 SFN CD180 F11 STC1 SHTN1 CIDEB PDE1C ERAP2 ZFYVE1 SAMD3 CDC20 OPRK1 TTC7B STON2 GRAMD1B SEC16B CHIT1 BAIAP2L2 CRYM PSAT1 RNF186 KIF20B GSDME ZCCHC14 KLRB1 FLVCR1 PPM1H SLC2A7 NHSL1 PLEKHM2 INSR DCDC2 CYTIP TACSTD2 PRAP1 ZBTB38 JCHAIN ELOVL6 RSAD1 ACAT2 CPNE6 TLCD2 GGT7 SORBS3 ENTPD2 GLIPR1 MRO NPNT GPNMB CRY2 AVPI1 MAPKBP1 PDIA6 LRP8 SHMT2 DEPDC5 CNNM1 KNSTRN EPS8L3 ADAMTSL5 DOP1B XBP1 AGPAT3 B4GALNT3 ESPL1 KIF11 PON1 HMGA1 TOP2A CDK18 TMC5 DNPH1 SLC7A8 KLRC1 GLYCTK APOA4 AGMO ENPP7 ACSL6 SLC1A3 TREH CYP4V2 SLC23A3 MAGI1 TM4SF5 TMEM92 TXK CCDC120 EGLN3 MYORG DDX21 MACROD1 POLR3G SYNGR2 UGT2A3 UNC79 TIMD4 ENTPD7 EPRS1 CLCN6 BUB1 SMAD9 APOC3 DUOX2 NME1 WFDC2 NUCB2 SACK1G PDLIM2 SPNS2 SLC25A34 CLPB NKRF SLC16A6 TTYH2 TUBA8 ABHD2 KIF21B SLC28A2 LIN7B TMEM184B SLC45A4 ALDH1L2 ELMO2 SYT12 TMEM178A ARSF PLA2G4F CD44 SCARA5 PF4 GATM VAV2 SLC9B2 DLL4 NUP205 IMMP2L SLC5A4 PIGR CENPE NR1D2 CD84 ACACB TDRD6 DNPEP ICA1 GPR171 THOP1 PDIA3 MMP27 MKI67 EFNA1 KRT7 EML4 GNL3 SOAT2 UNC93A UCN3 HSPA12A STARD10 GALNT2 ACER2 GALNT3 STK39 ZNF484 BMP8A SLC39A4 SLC15A1 ALDH18A1 PLIN2 STIP1 CACNB2 PTMA TCN2 PHYH BTLA PCNA YPEL3 SERF1A CIB2 LDHAL6B CDC42EP5 SLC5A1 LRG1 RPLP2 SPNS3 MLEC MANF PEX5L KIF4A FRMD4B DMBT1 TMEM200C SPIRE2 CCDC18 CD209 ACVR1B HES3 SLC2A5 LMNB1 ENPP6 ERVMER34-1 MAST1 HES5 ITGB8 ERICH4 TENT5C PDK4 RHOD GPSM1 TMEM253 USP2 GCKR CDYL2 HAPLN4 SH2D1A ABRACL RAB7B IQGAP3 PER2 FLVCR2 DBP MPP1 HFE CRLF1 EPDR1 PMM1 ATOH7 NPC1L1 CHAT FLCN CKS2 ZDHHC19 OSGIN1 CCDC112 CDIPT PICK1 PIK3AP1 TRPV3 FCGR2B PLPP2 GALNT12 GABARAPL1 ASPDH SERPINE1 TNFAIP8 ATP2C2 BRINP1 LPAR3 MATK RAB31 ATP8B2 GABBR2 TOM1 MMP8 MEP1A HYAL1 TNFSF15 VPS11 PHLPP2 PHLDA2 FCN1 CYP27A1 KIF26B ALAD NUSAP1 RNF157 TLR2 COL9A1 POLR3GL COMT SSR1 PRKAG2 EIF4EBP1 CLDN2 MS4A6A TRIM46 CENPU ENPEP CCNB1 RAB27A OTOP3 FMNL3 NID1 SLC25A45 FSTL5 NECAB2 MUC20 SULT1A3 PGM1 TFAP2A NELL2 ABCD1 POPDC1 NOP56 TESK2 IGFN1 MINDY4 PLEKHG6 ABCC6 DBF4 PPARA ISG15 TMT1B DPP4 UHRF1 F13B RDH11 BMF ME1 CXCL2 ACSL1 ADGRG4 IKZF2 DAPP1 IL5RA HMGCS2 CHKA SLC12A2 AMD1 GARNL3 WNT1 E2F2 OBSCN GSTA3 AMOTL2 SAA1 PTPRT CHP2 XPNPEP1 SERPINB1 AGRN PLXNC1 SLC38A8 HSP90B1 NTS SCARB1 COL17A1 PTK2 GPAT3 ALPP ASNS ABI3 LRATD1 CFB FTSJ1 CACNA2D4 PDXP GRAMD4 ESCO2 LGI3 ADRA2B MLPH IGSF23 PRR5 SUGCT
